Paper: PMC10003351
Source: Rummagene, which extracts columns of genes from supplementary tables. Genes are given as human symbols even where the study used another organism, and not in the table's order.

Column: ijms-24-04906.nxml--HECT_E3s
Caption: In **Table 1**  HECT E3 ubiquitin ligases regulating MAPK signaling cascadesHERC1HERC2NEDD4NEDD4Lp38ITCHERK1/2JNKWWP1ERK1/2, p38 and JNKSMURF1SMURF2UBE3AHUWE1UBR5
Genes (12): NEDD4, HERC1, HUWE1, NEDD4L, UBE3A, ITCH, UBR5, HERC2, WWP1, MAPK8, SMURF2, SMURF1
